Paper: PMC12278729
Gene lists read by software from the paper's tables and supplementary files (Rummagene). Names were converted to human gene symbols, whatever the organism studied; row order is not kept.

Column: supplementary_material_ddaf081.pdf-15-ACTB
Genes (37): CDK5, CSNK2A1, CASK, BICD2, CCDC88C, CCDC85C, CRK, COL4A1, ADGRG1, COL4A2, COL18A1, ARFGEF2, COL3A1, B3GNT6, ARX, ASPM, ACTG1, ATP6V0A2, CCDC88A, ATP6V1A, CCND2, AIMP1, AHI1, ARHGEF9, AKT3, AFDN, ARHGAP31, BMPER, AKT1, CCBE1, CENPF, B3GALNT2, ATR, CIT, CPT2, ASNS, CRADD

Column: supplementary_material_ddaf081.pdf-15-DCLK2
Genes (37): FAT4, GNB1, GNAQ, FKRP, ETFA, FH, EMX2, FAM111A, EML1, EPG5, FAT1, FGD1, FKTN, FLVCR2, GPX4, GFM2, FOXG1, DCX, FLNA, GNAI2, DDX3X, ETFDH, FGFR3, FIG4, GPSM2, ERMARD, GRIN1, DOCK6, DYNC1H1, EOMES, GPHN, DHX37, ERCC1, ETFB, FDFT1, EZH2, FTO

Column: supplementary_material_ddaf081.pdf-15-INPP5K
Genes (37): NHEJ1, KIF2A, BLTP1, MAST1, KIFBP, KIAA0586, LAMB1, LAGE3, NEDD4L, NFIA, LARGE1, MTOR, NEK1, NDEL1, NDE1, KIF5C, NANS, ISCA1, KRAS, KATNB1, L1CAM, MAP3K4, NDN, MACF1, CRPPA, NF1, MXRA8, LAMA2, MLYCD, KLHL15, MECP2, LRP2, MAN1A2, MAP1B, MBOAT7, MPDZ, LAMC3

Column: supplementary_material_ddaf081.pdf-15-PAFAH1B1
Genes (36): PTK2, PHGDH, PI4KA, POMGNT1, PEX13, RP1, RMND1, PIK3CA, RAPGEF2, PAFAH2, RAB18, POMGNT2, RAB3GAP1, PRKDC, PALLD, PEX2, POMK, POMT2, PTPN11, RAC1, PEX14, PTEN, POLR1C, RAB3GAP2, PCGF2, PAX6, PEX1, POMT1, RELN, PEX10, POLG, PRICKLE1, PEX7, PIK3R2, RHOA, PEX26

Column: supplementary_material_ddaf081.pdf-15-SLC25A19
Genes (37): TCTN2, VPS33B, TBX1, TBC1D20, TPRKB, TUBA8, TMTC3, TMEM216, TUBB3, SNAP29, TCOF1, TUBB2A, TCTN1, TUBA1A, SRPX2, TUBA3E, TBL1X, VLDLR, TUBG1, TP53RK, TUBB2B, TBR1, SMO, TAF13, TRMT10C, SUFU, USP18, SNRPN, RXYLT1, VIPAS39, TUBB, SVIL, TRAIP, SLC25A24, TUBGCP6, SRD5A3, TK2

Column: supplementary_material_ddaf081.pdf-16-CSPP1
Genes (7): CTNNA2, CTU2, DCLK1, DAG1, DCHS1, CUL4B, CTNNA1

Column: supplementary_material_ddaf081.pdf-16-GRIN2A
Genes (7): GRIN2B, IER3IP1, IBA57, HRAS, HNRNPK, HIC1, HSD17B4

Column: supplementary_material_ddaf081.pdf-16-NPHP3
Genes (7): NSDHL, OFD1, OCLN, NRAS, OSGEP, NUDC, NPRL2

Column: supplementary_material_ddaf081.pdf-16-RTTN
Genes (7): SIN3A, SCLT1, SF3B4, SCN3A, SCN1B, SIX3, SHH

Column: supplementary_material_ddaf081.pdf-16-WDR26
Genes (7): WDR73, WDR81, ZNF335, ZIC1, WDR62, ZEB2, YWHAE
